Source: Rummagene, which extracts columns of genes from supplementary tables. Genes are given as human symbols even where the study used another organism, and not in the table's order.

Genes (11): ACVR1, FZD4, KIT, MAP3K8, NRP1, PBX3, PDK4, PROM1, SLC25A5, TCF4, TP53INP1
Column: BMRI2018-8686027.nxml--Targets

Paper: PMC5977062
